Paper: PMC8287048
Gene lists read by software from the paper's tables and supplementary files (Rummagene). Names were converted to human gene symbols, whatever the organism studied; row order is not kept.

Column: iovs-62-9-16.nxml--GENE
Caption: There were an additional 23 suggestive genes, with 7 genes in the 7p14.3-14.2 region (**Table 2**)  All Significant and Suggestive Genes From the Gene-based Linkage AnalysisCRHR2AVL9DNAI1NPSR1-AS1BMPERBPIFA2SEPT7PAK7EPHB2FOCADSMCHD1EFHBINMT-FAM188BCSNK1A1LCOL12A1SETDB2PDE1CCEP250SERPINA9EVCKIAA0895LOC646762FAM188BZNF462PACRGAKNA
Genes (23): CSNK1A1L, DNAI1, FOCAD, MATCAP2, BMPER, SEPTIN7, ZNF462, MINDY4, COL12A1, SETDB2, CRHR2, SERPINA9, SMCHD1, CEP250, AVL9, PDE1C, EPHB2, PAK5, AKNA, PACRG, EVC, EFHB, BPIFA2

Column: iovs-62-9-16_s002.xlsx-ST1c-_Variant-based-Pan-Body-Unnamed_1
Caption: revealed that a vast majority of the significant/suggestively genes were expressed in ocular tissues (**Supplementary Table S1**)  Supplement 2
Genes (40): AVL9, SCNN1D, EVX1, ADCYAP1R1, AKNA, CEP85, SYNE1, DNAH5, BMPER, BBS9, SLC22A1, ANKRD16, TOMM5, HIBADH, TGIF1, SKAP2, MKI67, NPY, ATG7, BPIFC, SLC8A1, PRR15, FOCAD, HERPUD2, CREB5, STK31, NEUROD6, HYCC1, CEP43, NFE2L3, PDE1C, FRMPD1, UBXN11, THRAP3, NAT8, CSTL1, ANLN, SLC22A2, SH3BGRL3, NXPH1

Column: iovs-62-9-16_s002.xlsx-ST1c-_Gene-based-_Pan-Body-Unnamed_1
Caption: revealed that a vast majority of the significant/suggestively genes were expressed in ocular tissues (**Supplementary Table S1**)  Supplement 2
Genes (21): AVL9, SEPTIN7, DNAI1, MINDY4, EVC, EFHB, MATCAP2, PDE1C, SERPINA9, EPHB2, CRHR2, SMCHD1, PACRG, CEP250, SETDB2, AKNA, CSNK1A1L, COL12A1, BMPER, ZNF462, FOCAD
